Gene lists read by software from the paper's tables and supplementary files (Rummagene). Names were converted to human gene symbols, whatever the organism studied; row order is not kept.

Genes (115): ABCF3 ACOT1 AFDN AFMID AGA AKR1C2 ALG8 ALX3 ANAPC13 ANAPC4 ARHGAP44 ARL1 ARL2 ASTE1 BEND5 BKGD C8orf58 CA8 CASP8 CBX1 CCAR2 CCDC125 CDK7 CEP63 CEP68 CERS2 COQ9 CPS1 CTSS CWF19L1 DHODH DNTTIP1 DOCK5 DRC4 DYNC1I2 EIF2S1 EIF3F EIF6 EMC1 FARSA FASTKD1 FBF1 FDX1 FLACC1 FNDC5 GLRX5 GLS GOLM1 GSTM4 HSD17B14 ICA1L IFT38 ITIH5 KBTBD2 KIN LIPA LNP1 LRMDA MAST2 MDGA1 MED17 MED28 MED8 MERTK MIEF2 MMP24 MMP24OS MPHOSPH6 MRPS18C NAV3 NEK11 NSUN4 NTAQ1 PARP4 PCOLCE2 PI4K2B PILRA PLD3 PLEKHF1 PPA1 PPIC PSMC5 PTGR3 PTTG1IP RABEP1 RGPD8 RHOA RTN2 SGIP1 SLC25A27 SLC36A1 SRR STIMATE STK39 STN1 STPG1 TCEANC2 TDRD6 TEFM THEM4 TPGS2 TPRG1L TRIM66 TSC22D4 TSPAN33 VPS16 VRK3 WASF1 ZCCHC4 ZCWPW1 ZNF100 ZNF180 ZNF33B ZNF587 ZNF593
Column: Data_Sheet_1.docx-0-Gene_Name
Caption: 0.0022, and THEM4 (PTWAS = 0.01). The total 154 significant genes were presented in **Supplementary Table 1**  Click here for additional data file

Genes (124): ABCC5 ACOX1 ACTG1 ADD2 AGA AKR1E2 ALPK1 ANAPC13 ANP32E C7orf25 CASP10 CASP4 CASP6 CASP8 CC2D2B CCDC125 CCDC198 CCL28 CD302 CD40 CDK5R1 CEP192 CEP63 CLTB COLGALT2 CPD CPNE1 CPNE3 CRLF3 CTSK DHRS12 DHX32 DISC1 DLX6 DSC1 DYNLT1 ELOA F11R FAM13B FKBP9 FUCA1 GAPT GINS4 GUSB HEATR4 HMGXB3 HNRNPAB HP IGFBP3 ISG20 ITIH4 ITSN1 KDM5A KLB KLK1 LIMD2 LMAN1 LRRC4 LRRC7 LRWD1 MAP3K3 MCUB MDGA1 MED28 MEPCE MFSD6 MGST2 MIER1 MRPL54 NAPG NEO1 NSUN4 NUP88 OLA1 OSGEP PAFAH2 PAIP2B PCED1A PEAK1 PHACTR4 PILRB PIM3 PLN POLR3K PPP4R1 PTGR3 PTK2B QDPR R3HCC1 RCSD1 RNASE2 RNASE3 RNASET2 RPA2 RSBN1L S100A8 SLC22A23 SLC71A2 SNX11 SNX27 SPMIP3 SPX SRPK2 STEAP4 STX17 SYNM TAOK3 TOR1AIP1 TPRG1L TRIM66 UBE2F UCP2 USF1 VAMP4 VAMP8 VRK3 WDR37 WDR82 ZNF266 ZNF354A ZNF48 ZNF568 ZNF66 ZYG11B
Column: Data_Sheet_1.docx-1-Gene_Name
Caption: 0.0022, and THEM4 (PTWAS = 0.01). The total 154 significant genes were presented in **Supplementary Table 1**  Click here for additional data file

Genes (276): AASDHPPT ACAA1 ACADS ACER3 ADAM23 AGA AGTPBP1 ALDH1A1 ALDH2 ALDH7A1 AMACR ANAPC13 ANAPC4 ANKRD12 ANKS1A ARNT ARRDC5 ASH2L ATG12 ATP2C1 ATP5F1E ATP5MF B4GALT4 BANF1 C2CD2L CAMK2D CBX4 CBX6 CCAR2 CCDC88B CCNH CD2BP2 CD302 CD83 CDC42EP3 CDK5R1 CDK5RAP3 CEP350 CEP63 CHCHD10 CHMP1A CKAP5 CLDN15 CLEC10A CLEC3B CLK4 CLN5 CNOT9 COMTD1 COPB2 CPNE3 CRLF3 CRY2 CTDP1 CYTH2 DAG1 DAGLB DCAF16 DCLRE1B DDA1 DDX1 DENND5A DHRS7 DHX38 DIS3 DUSP5 EEF1E1 EHD4 EIF3F ELOA ENO1 ENPP4 ENTPD5 EPOR EPS15L1 ERMP1 ERP44 EVI2A EVI2B EVI5L FAAH FANCG FASTKD1 FDX1 FIGNL1 FUCA1 GALK1 GAPT GCA GKAP1 GLCE GLYCTK GMPR2 GNB1L GNL3 GPR65 GPR68 HAT1 HIP1 HP HSF1 HSPH1 IFI27L1 IPO7 ISG20 ITIH4 ITK ITSN1 JMJD4 KCTD9 KLF13 KLHL24 KLHL27 LACTB LANCL1 LAPTM5 LEO1 LIMD2 LPP LRWD1 MANSC1 MAP7 MAPK3 MAPKBP1 MAT2A MCL1 MCUB MDGA1 MDH1 MDM4 MED19 MEIS1 MERTK MFSD6 MKRN2 MORC3 MPEG1 MPHOSPH6 MTHFR MYLK4 MYO5A NAP1L4 NEK11 NIPA1 NOXA1 NSUN4 NSUN6 NT5DC2 NUP88 OPA3 OSGEP PAFAH2 PANK2 PCGF2 PCNP PDLIM1 PDZK1IP1 PEX7 PFKM PGP PHACTR4 PHF10 PILRB PLA2G12A PLA2G4B PLAUR PLPP6 POLR3K POU6F1 PPA1 PPM1M PPP1R14B PPP1R7 PPP4R1 PREP PRPF3 PRR14 PSMB3 PTK2B PYM1 RAB7A RABEP1 RABGGTB RAD23B RAMP3 RBM42 RCC1 RCSD1 RER1 RMND5A RNASEK RNASET2 RNF144B RNF4 RPA1 RPL36 RPRD2 RPS3 RPUSD4 RWDD2A S100A12 SAV1 SCNM1 SCYL2 SDHAF1 SELPLG SERTAD1 SKP1 SLC25A12 SLC49A3 SMAP1 SMARCD2 SMNDC1 SNAPC2 SNRNP25 SNRNP35 SNX11 SNX15 SPCS1 SPTBN5 SRI SRP72 SRR STEAP4 STK11 STRADB STX7 SYNM TAX1BP3 TCF25 TCP11L2 TET2 TEX10 THEM4 THYN1 TMEM107 TMEM126A TRAP1 TRIM38 TRIM5 TRIM66 TRIT1 TRNAU1AP TRPM6 TSC22D4 TSEN15 TSHZ2 TTC39C UBE2E2 UBR7 UCHL3 UCP2 UNC119B UNC50 USP24 USPL1 VAMP8 VAPA VNN2 VRK1 VRK3 WDR48 WIPI2 WNT3 XYLT2 YTHDF2 ZDHHC5 ZFPM1 ZNF143 ZNF181 ZNF410 ZNF559 ZNF76 ZNF777 ZNF831 ZSCAN18
Column: Data_Sheet_1.docx-2-Gene_Name
Caption: 0.0022, and THEM4 (PTWAS = 0.01). The total 154 significant genes were presented in **Supplementary Table 1**  Click here for additional data file

Genes (58): AGTPBP1 ALDH1A1 ANAPC4 ANKRD12 ARRDC5 CCDC125 CEP192 CEP350 CLK4 CPD DDX1 DIS3 ENPP4 ERP44 EVI2A FAM13B FASTKD1 FLACC1 GCA GINS4 GKAP1 GOLM1 HP ICA1L IPO7 ITIH5 JMJD4 KDM5A KIN KLHL24 KLK1 LANCL1 LEO1 LMAN1 MFSD6 MIER1 MORC3 NIPA1 PAIP2B PDLIM1 PLA2G12A PSMB3 RABEP1 RGPD8 RSBN1L SLC25A27 STEAP4 TAOK3 TDRD6 USP24 USPL1 VRK3 WDR37 WDR48 ZNF100 ZNF181 ZNF33B ZNF66
Column: Data_Sheet_1.docx-3-Gene_Name
Caption: 0.0022, and THEM4 (PTWAS = 0.01). The total 154 significant genes were presented in **Supplementary Table 1**  Click here for additional data file

Genes (10): ANAPC4 CCDC125 GKAP1 HP MORC3 PLA2G12A RABEP1 RGPD8 TDRD6 USP24
Column: fgene-12-663080.nxml--Gene
Caption: top 10 common genes shared by TWAS and mRNA expression profiling are presented in **Table 2**  Common genes detected by both transcriptome-wide association study (TWAS) and mRNA expression profiles of bone marrow mesenchymal stem cellsHPPLA2G12AUSP24ANAPC4GKAP1MORC3RGPD8CCDC125TDRD6RABEP1

Paper: PMC8215574
